Paper: PMC8226254
Source: Rummagene, which extracts columns of genes from supplementary tables. Genes are given as human symbols even where the study used another organism, and not in the table's order.

Column: fmolb-08-625608.nxml--Symbol
Caption: fold change >0 (Figure 2B). Of those 44 mRNAs possessed Ensembl genome database entries (**Table 1**)  List of 44 P23 interacting mRNAs, which were differentially enriched in response to LPS0 hATXN7L1B4GALT5BCL2L2BOLA3CCDC115CD101CFAP36CISD2CLDND1DLG4E2F5ERFFAM96AFHL3GAPDHHLXISOC2AKIF13AKIF15KIF1BKMT5ALFNGMAFBMEAF6MSI2NRBF2NSA2NUDT3PAF1PARD6APIM1PLA2G12APPIAPRR5PTGES3RFX5RNF166RNF38SLC25A44SMIM10L1SMIM14THRATNFRSF11AZBTB7B
Genes (43): ATXN7L1, B4GALT5, BCL2L2, BOLA3, CD101, CFAP36, CIAO2A, CISD2, CLDND1, DLG4, E2F5, ERF, FHL3, GAPDH, HLX, KIF13A, KIF15, KIF1B, KMT5A, LFNG, MAFB, MEAF6, MSI2, NRBF2, NSA2, NUDT3, PAF1, PARD6A, PIM1, PLA2G12A, PPIA, PRR5, PTGES3, RFX5, RNF166, RNF38, SLC25A44, SMIM10L1, SMIM14, THRA, TNFRSF11A, VMA22, ZBTB7B
